Source: Rummagene, which extracts columns of genes from supplementary tables. Genes are given as human symbols even where the study used another organism, and not in the table's order.

Genes (200): TPD52, TMEM45A, GBE1, TPI1, SLC37A4, NFIL3, SCARB1, TES, BCAN, SDC2, NAGK, WSB1, PIM1, FOSL2, CITED2, TIPARP, CCN5, FAM162A, NDRG1, PGM2, LDHC, ERO1A, KIF5A, NDST1, PDK1, KDM3A, AKAP12, PDK3, NEDD4L, COL5A1, HACL2, PRDX5, HSPA5, CSRP2, CAV1, ADORA2B, PGF, UGP2, ISG20, KLHL24, GPC4, PRKCA, ZFP36, HDLBP, PGAM2, ALDOB, VHL, CHST3, ENO3, PFKP, CCNG2, HOXB9, GCK, CP, BTG1, VLDLR, B3GALT6, CHST2, S100A4, GPC3, SAP30, GCNT2, GPC1, F3, SLC25A1, JMJD6, IL6, CAVIN3, CASP6, PPFIA4, MAFF, IRS2, VEGFA, TGM2, SLC2A3, MXI1, LXN, TKTL1, HEXA, SLC2A5, GLRX, MT2A, XPNPEP1, SERPINE1, EDN2, STC1, CDKN1C, SLC6A6, MIF, IDS, PFKFB3, BGN, PPP1R15A, SLC2A1, PLAC8, ANKZF1, SELENBP1, FOS, ERRFI1, DTNA, ADM, KLF6, FOXO3, NDST2, GYS1, TPBG, PKLR, SDC3, ACKR3, ATF3, PCK1, TPST2, LDHA, PPP1R3C, SRPX, PDGFB, ETS1, PPARGC1A, ALDOC, PFKL, LOX, JUN, LARGE1, BHLHE40, ANXA2, CDKN1B, STBD1, FBP1, GAPDHS, HAS1, EXT1, INHA, GRHPR, DPYSL4, PLIN2, PGM1, IER3, EFNA1, SIAH2, DCN, B4GALNT2, CXCR4, EGFR, TGFBI, TNFAIP3, PAM, AK4, P4HA2, SDC4, NR3C1, BRS3, CDKN1A, BCL2, LALBA, ENO2, HK2, PLAUR, GAPDH, CCN1, IGFBP1, MYH9, MAP3K1, KDELR3, CAVIN1, PHKG1, GALK1, AMPD3, RORA, EFNA3, NCAN, BNIP3L, HK1, PYGM, PGK1, DDIT4, STC2, RRAGD, HS3ST1, ALDOA, ATP7A, NOCT, DUSP1, ENO1, ZNF292, RBPJ, PKP1, GPI, HMOX1, SULT2B1, IGFBP3, P4HA1, PNRC1, ANGPTL4, KLF7, DDIT3, MT1E, TGFB3, GAA, CCN2, CA12
Column: Table1.DOCX-0-Gene_Symbol
Caption: Click here for additional data file

Genes (11): CSRP2, ANGPTL4, BRS3, STC2, P4HA1, TKTL1, NCAN, SERPINE1, PPFIA4, DPYSL4, IL6
Column: Table3.DOCX-0-Gene
Caption: Click here for additional data file

Genes (64): UGP2, TGFBI, LOX, CP, SCARB1, KDELR3, SLC2A5, PGM1, CITED2, DTNA, CA12, GCNT2, GALK1, PPP1R3C, NEDD4L, PYGM, IGFBP3, ANKZF1, INHA, SLC2A1, BCL2, DDIT4, SULT2B1, KIF5A, SLC6A6, AKAP12, PCK1, PGF, LXN, MXI1, IER3, EFNA3, PPARGC1A, CDKN1A, NDRG1, BHLHE40, STC2, VEGFA, SELENBP1, COL5A1, DUSP1, MT2A, NR3C1, STC1, PKP1, MT1E, PLAC8, PPFIA4, HMOX1, HK2, LARGE1, EDN2, CAVIN1, SRPX, CAV1, BGN, SERPINE1, CCN5, IGFBP1, MIF, DCN, STBD1, ERO1A, B4GALNT2
Column: Table2.DOCX-0-Gene
Caption: Click here for additional data file

Paper: PMC9208084
